Paper: PMC13753672 (part 6 of 61)
Source: Rummagene, which extracts columns of genes from supplementary tables. Genes are given as human symbols even where the study used another organism, and not in the table's order.

Column: PTR-40-6154-s001.xlsx-Sheet1-Unnamed_15
Genes (2352): CP, SLC46A3, BBX, TIAM1, NAALAD2, MCCC2, CCDC17, OSGEP, SLC8A1, CELF3, XXYLT1, IQGAP3, ATL3, DCHS2, PAXX, ZBTB8A, CDH13, TRIM59, C2CD5, HTRA4, CCDC89, RNF150, PEG3, SUSD2, COMP, TMEM123, PCDH19, TAPBP, GLS, TNMD, APLP2, NYNRIN, ADD2, PLPPR3, TAF9B, INHBA, GABRE, XIAP, HOXA2, TNFAIP8, CNTNAP1, BIRC5, ZFP57, FAM227A, SLC4A4, POSTN, SYN2, BOD1L1, ACTN3, PRICKLE3, ZKSCAN7, RALGAPA1, THBS2, LRCH1, PRSS27, MAP2, JAK2, LNPEP, FBXO36, PER1, PLCB4, SMCO3, GGH, TBC1D32, EFCAB11, IGSF3, WDPCP, ACKR3, LEKR1, SLC29A1, DYNC2I1, B3GNT9, ZNF296, AK5, EML1, MACROD1, OSR2, NOTCH1, IL6ST, LTBP4, STOML1, IRX1, PRKAG3, PHF21A, SNAPC5, PCLAF, ARHGAP28, ATRNL1, PLK4, CXXC4, LOXL2, STAT5A, PCDH7, NACC2, SMIM19, FAR1, H4C11, CHN2, HERC3, STAT3, PRKD3, COXFA4L2, ZCCHC7, ARRDC3, CALML4, OSCP1, RNF122, COL20A1, PARP16, KIF6, UNC93B1, MT-ND1, ADAMTS9, KIF18A, UTRN, LRP4, KRT81, HCFC1R1, ZNF260, TAS1R2, DIRAS2, TOP2B, EPM2A, PDE1C, ADAMTS6, PARP9, EHF, KIF23, MMP8, COX20, HEG1, LIMS1, LRBA, SHCBP1, EBF3, HRCT1, COL5A2, THSD7A, ADAMTS12, CAVIN3, MX1, FLT1, AOX1, NGLY1, RHOJ, CLDN2, CALU, TGFB2, CDK14, LAMA5, LRRC75B, GNAQ, CDCA2, PLSCR4, RHBDF2, MAPK11, ASAP2, PHYHIPL, ECHS1, CAMK2A, KLF6, PLCB1, SEPTIN11, APOL6, APOOL, MAN1C1, CDKN2C, PRR33, ANKRD16, ARMC2, SYNE1, ATXN7L1, LMOD1, PRSS53, MAMDC4, ATXN1, PRUNE2, MGMT, SPC25, ADHFE1, GPC3, SNAI1, STEAP2, OXCT1, TTC3, RBM3, COL1A1, NEK7, PIEZO2, SCLT1, CEP63, EPHA4, NRBP2, AKAP12, STK36, MTCP1, NAB2, NEGR1, IRF9, TAP2, PAPPA2, NOG, TXNIP, IFITM3, SAMHD1, TRIM7, PLAT, YPEL2, FHL1, APOBEC1, CEP70, MIIP, TTC14, TRABD2B, KLHL33, LMO4, ARHGEF39, TCP11L1, ZFP62, LPAR1, MN1, ASPN, RPL22L1, ASPA, GGT6, CCDC34, CBLN3, ABCD2, PKNOX2, EMC2, SLC2A13, LGALSL, LRGUK, COQ8A, ISG20, IDUA, FBXO32, PEG10, CCNG1, CIP2A, MDM4, INPP1, CHD2, KIF20B, EPB41L2, EFHC1, ERCC6L2, REP15, PRND, GDPD3, MFAP4, RAB27B, SLC25A23, PLXNA4, IFI44, SMC6, FNDC3B, UGGT2, MPEG1, FOXRED2, INPP5K, DOCK1, RIPPLY1, LNX1, GLIPR2, ADAM10, PPP3CA, STX1B, FAT4, PITPNM3, VILL, MEGF9, TNS2, TIAM2, CLMP, ANKLE1, KLF12, SH3RF2, FAM168A, LYSMD4, EGR2, CD46, MAT2B, MAGI3, TEX9, XBP1, GLI3, PID1, MRAS, SSBP4, GPR173, PLTP, LRRC39, P3H3, GAMT, PCDH18, DTNA, SAMD10, CEP112, SESN3, CLEC2D, TNFAIP3, PIGG, VPS28, CD33, PLEKHA2, ITGA1, CASP12, NUCB2, FKBP3, FAM193B, KCND1, NCK2, DPY19L4, PPM1H, STEAP4, NHSL1, BCL9L, MYO7A, DNM1, BGN, PRC1, ALPK1, CHMP4C, PCDHGA2, ARHGEF19, LRRC32, CLDN9, GNPTAB, PIGN, H2BC13, MORC4, MAP4, PFKP, PHETA2, S100A11, SCRN1, ARHGEF10, C1QTNF5, HSF2BP, CALHM5, SERPING1, CYB561, BMPR2, SDSL, PNRC1, PILRA, INHBB, CIT, METTL15, SCFD1, TMEM219, NOTCH3, MIS18BP1, MKI67, DHRS9, LOXL3, SIKE1, LCA5L, MED13L, ARHGAP11A, PCDHB7, GPR176, PXDN, NR2F1, SNAI2, ANTXR1, FAM8A1, NFKBIE, P2RX7, GLIPR1, HSD11B1, IL34, PDE5A, TRDMT1, CPEB3, PCDHB16, MR1, FSTL1, MMP9, ZC3H7A, GLI2, GSTT1, CDC42EP5, KMT2E, HERC6, BST1, BTD, MACF1, CXCL12, SMAD6, PRRC1, PALLD, AKAP9, LEPROT, AOC3, PLP1, MRTFA, SERPINC1, CARMIL3, ECHDC2, CABP1, UBD, GLI1, KIF15, ZBED6, CCDC80, CD109, MARCKS, VNN1, EPHB3, MAN2B2, ENAH, DLGAP2, PARM1, CDCA3, CACNA1C, CYLD, GPC6, RND3, N4BP2L1, ARHGAP20, NRN1, CASK, TNFRSF25, SACK1D, MPPE1, MBLAC2, ITGA11, HACD4, NUDT13, RNASE4, CALCOCO1, ADAM23, ANXA6, RTL5, ABHD14B, NHSL2, ULBP1, KRTCAP3, LIX1L, XPNPEP2, GDI1, VIM, COPZ2, TLR1, REXO2, MBD5, ASAH2, CENPF, WRN, LYPLAL1, CNIH2, LRCH2, MT-ATP6, RAB32, GSTZ1, MYLIP, MGST3, PRRX2, NME4, OLFML2B, NNT, SULF2, GAS6, CNN2, ANLN, PLK1, COL5A3, FABP5, IGF1R, PDE8B, SFI1, CPQ, ARHGEF40, RTL8A, GMPR, RGS5, SEMA6D, ENOX1, OCRL, NRGN, IRF7, SNX25, ZDHHC9, RO60, HIC1, PHKB, FAM228B, OSMR, CAND2, AQP1, CD38, PDGFRA, FBXW9, METTL5, UNC13A, ANKRD28, ENTREP3, DEPDC1, MEIS2, DNM3, MMACHC, PRICKLE1, HCN3, ZWILCH, B2M, NIPA1, TSC22D3, SAA2, KMT2C, VMA21, SCARA5, SCN2A, ARL13B, NREP, BASP1, NFATC4, HMGN3, SYNPO, ZFAND1, RIGI, IL15RA, IFITM2, HYLS1, SENP7, EMILIN1, CDH17, CHST12, ABCG2, RBP2, PDGFC, ADAMTS16, DEPP1, CC2D2A, APOB, CDKL2, DDR2, COX6A2, CLDN19, FBN1, SELENOP, KIF26B, CENPL, CFAP36, FARP1, KIF14, ASPM, TRAPPC6A, ROPN1L, ZDHHC2, RGS8, LAMA4, SPTBN1, MYO9A, PIMREG, LGALS9, SGCD, TBC1D19, PCDHGA1, ZNF414, GLIS2, GCC2, NPR3, PLPP3, EIF2AK2, TCN2, BPHL, AGT, PTCH2, IL13RA1, FBXO8, CYP1B1, PREX2, LBP, AP3B2, KALRN, PROX2, PPOX, MSI2, DEPDC1B, LXN, PRPS2, SEMA3C, CELF5, LIFR, SSPN, CHPT1, CFAP100, INCA1, ZBTB16, BAZ2B, MRPL33, CARF, MND1, PFKFB1, HDX, DIAPH3, SOD3, BTBD8, PLOD2, AGER, IFT88, FOXP1, SEMA3F, RBM5, HEMK2, LCLAT1, ARHGEF28, OXR1, PCDHGB4, CCND3, LPCAT2, TBXA2R, SLC25A36, PDGFRB, PCDHB12, CCDC122, RMDN1, SCARF2, RAB36, DECR2, WDR35, HLTF, EOGT, ZNF423, GTF2I, SLC25A24, TFDP2, S100A16, ANGPT4, SOCS2, GPX7, CCDC90B, C1QTNF1, RAB3D, DDO, ALG6, MTERF2, PABIR2, SHROOM3, TMEM67, SEPTIN7, TLR3, SPARC, S1PR3, CTBS, CD74, KLF13, AKT3, TGFB1I1, DNASE1L2, TBC1D9, CCSER2, CKAP5, TMSB10, GPR162, MPST, BUB1B, NOXO1, RNF144A, PCDHB10, KIFC1, FBLIM1, PLSCR2, ANAPC13, PCDHGB1, ADARB1, COL6A2, GULP1, PLEKHG2, NCKAP5, BNC2, FGF23, TET2, MAN2A1, DYSF, CTPS2, HIVEP3, AKNAD1, NPAS3, RBMS2, IFT80, ID4, PKIA, ADRA1D, MYO1B, THRA, SPATA1, PTX3, PALM, KLF2, BLOC1S1, AMOT, TMEM9, TMEM176B, SCAI, ARHGAP19, CDH11, MAGEE1, SEPTIN5, NUAK2, EGF, SORBS1, ADAM19, NIPBL, ARHGEF25, PRELP, RSRC1, FAM43A, RHOBTB3, MMP19, TMEM8B, PCDHGC5, CYP7B1, MAF, DRAXIN, SYTL2, SLC7A3, GFRA2, DDR1, ANKRD37, ANXA1, BRAF, KIF20A, GHR, FHL2, ELOVL6, RFX5, RAB13, JAM2, YDJC, TRMU, ENPP3, TCTN1, CRISPLD2, CDC42EP3, ZFX, PCDHGB6, DPEP2, ZBP1, DRC2, MTURN, BACH2, ACTA2, GATA3, TEC, LDHB, MAP3K14, HDGFL3, DZIP1, CNGB1, PLEKHA6, ZFP90, ADAMTS14, LENG8, ALDH1L2, AIPL1, DSE, CFB, UNC13C, PI16, TGFBR3, ALOX5AP, PTGIS, TFAP2A, BRD8, IRF5, GSAP, UEVLD, JAK3, SLC18B1, MAGED2, PTOV1, SCN10A, RBP1, NUAK1, IRAG1, E2F5, GPRASP3, SPRY1, PI15, MGST2, CAPRIN2, MAML3, ITPKB, COL6A5, KIF21B, ME3, FBXL20, ATP6V0A4, MOV10, OPLAH, FZD2, SPART, DLK2, SLC39A13, ARSJ, PRICKLE2, ATG16L2, CERS4, LRPAP1, DNAAF3, IDS, HDAC7, COL3A1, FBXL16, HDAC11, CNRIP1, NEU3, PGGHG, DCXR, SVEP1, NPHP3, ECE2, IGF2, TMEM204, NAALADL1, MUC2, CARD10, ZKSCAN3, CLN6, ASS1, APBB2, PPBP, LDB3, PLEKHF1, ACY3, DLG4, PPL, SECISBP2L, PLXNA3, MRC2, NKTR, PHIP, MSS51, SH3TC2, DIP2A, RBMX, CASP14, TARS3, CHD3, CNTD1, CXXC5, SLC35F3, MYADM, RTN4RL2, PPA2, PIK3R1, PLEK, TBX15, UNK, PCDHGC4, PTGER1, GIPC3, ARAP1, RAB2B, GJB5, SH2D3C, TRIM24, RNF144B, UGCG, POGLUT3, TZMP1, EHBP1, RAB3A, KRT7, N4BP2, KIDINS220, SIX5, MYLK, TERF1, WLS, LY75, MCRIP1, OGT, PEX7, MT-ATP8, TSLP, CDKN2D, TNFRSF18, ZZEF1, TUBB3, CD82, TSPYL4, NLRP2, ADAM12, AKAP7, SPIB, SEPTIN8, TRAFD1, NOD1, PIANP, FLRT2, SERPINE2, SESTD1, CCDC148, SLC15A2, DCLK2, POC1B, SH3KBP1, GALNT9, PPP1R3C, CAVIN2, PYGO1, DCN, PLEKHN1, CCN5, DLK1, FMR1, COL27A1, SLC44A1, BIRC3, MAP2K6, PYROXD2, PRRX1, RAB30, VWA5A, RFTN2, NCAPG, SQLE, SH3PXD2B, SLC35D2, SPAG6, CCDC28A, CREB3L1, SAMD5, TGIF2, STAG2, NDUFS4, NPY1R, TPM2, ACAT1, SPATA24, NPR2, TCP11L2, GPR85, LRRN4CL, LGALS3BP, INVS, APBA1, PTS, ALG14, KIF9, LETM2, CLVS1, SPATS1, LIN28B, RPL3, FBLN5, DGKI, LFNG, FBXO31, MUSTN1, HSP90B1, HECTD2, FRK, DUSP19, FGFR2, CLSTN1, ZMYND15, MINDY2, IFITM1, CBR4, BMP1, KHK, PAK3, MDFI, ABHD16A, RAB7B, SH3BP5, LTBP2, MXD4, WIPI1, TRPV1, GXYLT2, RBMS3, PTPRF, AFAP1L2, SCP2, RIN2, VCAM1, GAS2, TLN2, STARD13, MRNIP, SRGAP2, CDKN3, NOL7, TUBA1A, KDM7A, OBSL1, SLC25A12, NR1D1, KIF13B, SLC12A2, TRPS1, ETNK1, KRABD3, CLCN6, LUC7L2, MAB21L1, MFSD2B, EPAS1, FERMT2, THBS3, ABCD1, EPB41L4B, FAM171A2, PCMTD2, TUBB2B, EPHB6, FLOT2, VLDLR, DRC8, RARRES2, ZFHX3, EVL, PCDHB13, BAALC, DOCK7, CCN4, FGGY, MYH10, MXRA8, RAPGEF5, NEK6, F5, PTPN6, SRSF5, SMOC2, FIGNL2, ETV1, TMEM119, HEBP1, TCF4, CLK4, SSBP3, MMP2, DIPK1A, CPEB2, MAP4K3, MT-ND4L, ALDH3B1, TGM2, LPP, SMIM1, IL1RN, SARDH, THPO, AHDC1, NOX4, SH3RF3, MEDAG, KAT2B, AHNAK, F8, TLR2, MTMR1, BCO2, CEP170, KSR1, EHD3, NRM, PDZK1IP1, RDH10, IL3RA, PCDHB14, ERAP1, HACL1, ARAP3, SCAPER, CTSH, ALDH6A1, OAZ3, AMOTL2, KIRREL1, TMEM107, H1-3, ATP7B, A4GALT, CCDC15, SLC66A3, NNMT, ADAMTS15, AKAP13, PROS1, ATOH8, ARVCF, NANOG, EEIG2, GAS2L3, RASSF2, IKBIP, DOCK11, COL28A1, GARIN1B, PCDHGB2, LMO7, CIRBP, THAP2, CETN2, EIF4E3, PLCD1, POLR3GL, CENPP, PCDHB15, MYCBP, NR2F2, TEP1, CCDC28B, FZD1, ABLIM1, ZEB2, IL1RAP, SAP25, PROKR1, CNOT6L, SIRPA, KYAT3, COL4A5, PAPPA, ITGB4, HSD17B14, SLC2A6, AICDA, PIGP, PARVA, ITIH2, RPS6KA3, TLCD3B, PFKM, ZBTB20, PAPOLB, IFI27, NFAT5, ACSL3, CATIP, VGLL3, CLK1, MTSS1, FANCI, VEGFD, ANGPT1, ORM2, TMEM14A, FAM135B, GJC2, VCL, ADGRB2, HAS2, PARP14, CAV1, RTKN2, ARRB1, BBS9, PRDX4, KLHDC8B, GPR17, PGK1, SMAD9, MANEA, CENPM, SMARCA1, CKAP2L, TGFBR3L, PRDM11, TGFBI, GGT7, MEIS1, HYKK, GRPR, FAM229B, PHYH, COL8A1, ADGRL2, USP18, ODF2L, PHLDB2, DDAH2, IGLON5, SULT1A1, FMNL2, GLOD4, TMPRSS6, ZDHHC1, CCN2, TEAD3, CYP2S1, PCYT1B, TCF7L1, XRN1, THBS1, KRCC1, CEACAM1, AKAP11, SLC25A17, NUDT17, SMARCC2, ZHX3, IGF1, RGS4, GLIS3, MPP2, SBF2, PYCR1, CAPS2, SORBS3, GDA, STX2, MASP1, ATL1, CXCL17, SYNC, KLF7, ZFTA, NRP1, SLFN5, EIF5A2, TICAM1, EGFL7, ARHGAP23, POLK, WFDC12, SNED1, FAS, EEF2K, WNT4, ASAP3, RADIL, ADAMTS2, RBMS1, ZFYVE21, ORM1, NFATC2, NMI, RWDD3, CTDSPL, TIMP3, CXCL5, MTHFD2L, WDR6, MID2, PCDHB8, DRAM1, ATP5IF1, MORN2, DLGAP5, SLC2A9, CUBN, SELENOM, TTC28, ADAMTS10, RAC3, GPR88, CHURC1, SEMA4G, CEP131, SAT2, SYNE2, EVC, PJA2, TMEM175, SLC43A1, CIB2, SPP1, NFIB, ARMCX4, IGFBP6, NEXN, CAV2, CEP72, PPP1R3B, BTBD2, TCAF1, CRACR2A, IZUMO4, KCTD14, CBX7, BCL3, ARRDC4, JADE2, S100A1, LCTL, RASL12, ANKRD44, UBE2C, CCL17, PLEKHA4, NOL4L, CCDC74A, KMT5C, ILK, CWF19L2, XAF1, CYB5R3, SYNE3, SPRR2B, CNTLN, RTL8C, SLC12A5, LY6S, F3, MAMDC2, AKR1B10, KANK2, VAMP2, RALGDS, COL16A1, GBP7, CDC42EP1, CTSO, BMAL2, ATP1B2, AIF1, PTK2B, P2RX3, TXNDC16, WNT6, GLRX, RHOV, GBP6, BNC1, RASSF4, KCNJ15, RERG, PCM1, GABBR1, ACVRL1, ARMCX1, TDRD3, PHKA2, CX3CL1, CDC25C, SLC5A9, EMC9, AEBP1, IFTAP, FOXC1, GNB4, ZHX1, H1-2, MCTS1, TRMT2B, PELI2, PSRC1, DBN1, HINT3, TRIM68, UBE2H, KNTC1, ADAMTS5, GPC4, TSPAN32, DTX3, KRT15, PFKFB3, APP, FCGRT, PPM1K, UBA7, GBP4, CEP290, ENPP5, ANKRD55, SSC5D, LSP1, NPAS4, AK3, SMC4, PHF19, MASTL, PHF14, CFAP69, ERLEC1, HEXIM2, METTL27, IGIP, LRP6, ROCK2, SEMA3B, BEX3, PKP2, VKORC1, DUSP22, LANCL2, SLAMF9, CEBPD, MRGPRF, SNX14, ZBTB4, DISP2, ANK3, FNDC7, PCMTD1, BMAL1, BMPR1A, NPNT, ARHGEF17, GOLGB1, RTP4, GPR39, YPEL3, ARSB, GFI1B, ZKSCAN8, PRG4, TCP11X2, LRRC4C, SLC36A4, NENF, MAN2C1, S100A4, AP3S1, MXD3, NAXE, BAHCC1, BNIP3L, RGS12, FILIP1L, RBBP9, LIMA1, ARHGAP5, STRA6, S100A13, KRT19, AZIN2, FKBP1B, PLEKHH2, PEX11G, LGALS4, WNT2B, PLAG1, SLC16A3, CLIP4, ACADM, CEP41, EXOC4, SLC38A4, HOXD4, SIK1, PDZD4, PCDHGA8, MT-ND5, CCDC159, HMGCS1, CDHR1, DNAL1, ISLR, PCDHB11, UBE2E2, RBM43, H2BC8, NUF2, SGCE, MAPT, ABCA3, GM2A, CMPK2, CDKN1B, GUF1, IRS1, SHROOM1, NDUFB11, ERBIN, TMEM218, DAAM2, KLF8, SPOCD1, SP140, CTXN1, FBLN2, H1-4, BICC1, FAM107A, RAB40B, ABI3BP, FCHO2, OSBPL9, ACTG2, ARID4B, ACOT11, FAM124A, TRPV2, ABCC3, PHACTR1, LURAP1L, KMT2A, ABCA1, LYSMD3, PDGFRL, TMEM191C, SNAPIN, COMMD10, DIAPH2, SDR39U1, GPSM1, NEMP2, NHS, TOP2A, IFT81, TST, WDR72, UVSSA, TMEM184A, CCDC152, ZCCHC24, FAM110B, SFXN3, PPEF1, ENG, FAM117A, LRRC56, HSPA12B, PCDHGA10, PLAU, FCHSD2, SSBP2, BUB1, MMP17, CDC20, MACROH2A2, MT-ND6, DRAM2, GNG2, SELENOW, CHST3, AFF3, SUSD1, SNX32, STC1, ADGRG1, COL5A1, CYP46A1, CACNA1G, SDCCAG8, SLC18A2, NPFF, STON1, APOD, RECK, H2BC9, CDKL5, LGI4, ITGA2B, ATOSA, ACAT2, PER3, KRT83, LPAR4, SEPTIN2, NCOR2, DLC1, PPP3CC, CORO2B, PPP2R3A, RNF207, TNNI3, RXRA, ARID5B, PPIC, TCEAL1, EDNRA, MAGT1, MAML2, TUSC3, HELZ2, BST2, EBF1, CNGA2, RB1CC1, ETFBKMT, DZIP3, LRP5, MICAL1, PDCD4, CCNB2, FZD5, ADD1, ARFGAP3, CAPNS2, ZMIZ1, MLLT3, EHD2, KATNAL2, LCA5, NCALD, IKZF2, NIPSNAP1, PARP12, PORCN, CHRD, THY1, PDZD7, NUDT18, CFAP46, MATN2, HGF, DNAJC19, FN1, DENND11, GLT8D2, NRIP2, TNRC18, PAWR, XTBD1, CPAP, POLA1, RPGRIP1L, FBXO5, CISH, OSR1, CHST15, PDE3B, ATRX, SLC12A6, FYCO1, BDH2, RABGAP1L, CAPN6, TRIQK, PDK1, RASL11B, CCNG2, H2AZ2, USP11, ARHGAP29, SORBS2, RGMA, TLR7, COL6A1, INAVA, SPC24, ANKRD34A, ULK2, BEND4, KLHL28, UPK3B, IFT25, CD248, SOX11, MYCL, IRF2, SIAE, TMEM44, SVIL, PPP3CB, COL6A3, GBP3, TLR6, STYX, TIA1, PODNL1, CCDC138, GPR146, H2AC11, PARPBP, SLC9A9, SYT13, PEAR1, PRRG1, H1-0, BCORL1, CDO1, TMSB4X, FMN1, KCNN3, CCNA2, ENO2, KIF11, DYNC2H1, MEGF6, LRRC17, TFPI, MEIOB, USP2, PCCB, EGR1, PBXIP1, CRIP1, PTCH1, FAM76B, PRPF38B, SUSD6, SLAMF8, CD99L2, PTTG1, GAS7, NEDD4, PCCA, WDR90, PIK3IP1, GPR75, WDR27, TMEM176A, NPR1, CTDSP2, WDR13, FXYD3, SCN7A, CRIM1, NIBAN1, SFMBT2, RASL11A, GPSM3, TRIB2, NOS2, P4HA1, UNC13B, RPGR, FER, NR3C1, SLC16A4, ADAMTSL4, SEC16B, UBTD2, ROR1, KIZ, PTPN13, RUNX1T1, ANO1, NDC80, XKR5, ID3, APPL1, ARHGAP33, NUSAP1, GREM2, WNT10B, PWWP3B, STYK1, COLEC12, ATP2B1, ANK2, SPARCL1, ATP8B2, ZMYM3, PLEKHG5, LRRC55, ITGB5, ELL2, EDN1, TPM4, DHX58, RBM20, ADGRD1, MPND, SNX18, AHR, OIP5, SERPINB8, XRRA1, EPOR, MGP, VTCN1, RUBCNL, SYN3, GNAO1, PCDHGA6, EFNA5, ZPBP, BCL11B, C1RL, STAT1, PALM3, ITGBL1, LGALS2, PAQR4, KCNK3, CCDC18, LY6D, TRAF3IP3, CDON, KIF4A, RNPC3, MMP28, MTSS2, CEP55, CCDC39, ZC3H6, NCAM1, MICU3, ADGRE5, DEK, HAUS1, RGS11, NOL3, CCDC163, PMP22, ZKSCAN2, CREBRF, PTK7, NFKBIZ, PKP1, ESYT2, DMAC2L, SHOX2, SHPK, PLEKHG4, TOR3A, PRXL2C, IFT172, FGF7, RNASE10, IKBKE, ATR, PER2, ZBTB7C, IL1R1, ODF2, EBPL, GYPC, TCEA3, CRLF1, CASP4, GNG12, S100G, FYN, GPR153, HMMR, JADE1, VDR, VEPH1, CD80, RCN3, SYCP1, FSCN1, MID1, WARS2, LCN2, ZAN, TRO, TTYH3, NTRK3, SAMD9L, TPM1, GSTM2, HNRNPH1, ADAMTS7, TIPE1, ZUP1, VMAC, ZGRF1, SPATA6, ABHD18, SPA17, FXYD1, FAM162A, TAP1, ACSS2, ZC3H12B, TMC4, LAMB3, LRP1, LYNX1, PHPT1, CYP39A1, HOOK3, TNFSF12, CHD6, RTL1, IFIT3, ALDH5A1, EFCAB3, NICN1, MX2, PTBP2, SH3PXD2A, SLIT3, RGL1, TSC22D2, CEP350, TAGLN, PLAC1, TENT5B, PCOLCE, RAB11FIP2, ARHGEF9, CLYBL, FKBP9, BMF, TNFAIP6, ANG, DDX6, GMDS, RSU1, PCDHGA4, KNSTRN, FLOT1, PRSS23, ECSCR, PTGFR, MSRB2, CFAP210, OMD, IL6, EPB41L3, TMEM45A, GRIA1, SPEG, ATP2A3, CCDC102A, HNRNPA1, LRRCC1, JARID2, SDC2, ATP11B, ESR2, COL2A1, TEAD1, OLFML3, PRCD, AGRN, ITM2B, LHFPL6, TM7SF2, TPX2, CLMN, GAB3, ITGB3BP, IFT74, MSRB3, TMEM260, LBH, ANP32A, PLAC8, AP1S2, CCDC62, SMIM40, P4HTM, PLD1, PPFIBP1, ARAF, NXF3, TBX18, PTGES3L, RORC, GPR137C, NHERF2, IL18, CALCRL, CPLX2, BOC, WDR19, HOXD3, PGBD1, NTN3, RGS2, CROCC, EVI5L, PLA1A, NDRG1, ADCY1, CEP89, FLT3LG, GNAI2, ALDH3B2, ACCS, FUNDC1, ARHGAP26, STARD10, SMARCA2, KLHL23, NPEPL1, HIPK4, WDR11, TMEM263, TTK, EFNB1, PNPLA8, CXCL1, RAB3IL1, RAB6B, ARHGEF15, CCNB1, KNL1, CLASP2, EVA1B, AGAP2, FOXO6, MCAM, ONECUT2, ANKRD35, G2E3, CENPE, PIPOX, PMVK, CD302, EMX2, ATP11C, ZFR2, CREB5, CYGB, FHIP1A, SCARA3, IAH1, PSIP1, PDE1A, MBD4, RRAS, RUSF1, FNDC1, FAM114A1, ADAM33, TCF7L2, H3-5, AOC1, ZC2HC1A, SLC1A3, NDRG4, HECA, DENND2D, GPER1, PSD3, MBNL1, ZFHX4, ISOC1, PDP1, CRYBG1, MT-ND4, MICALL2, BBC3, ABCA9, FBLN1, H2BC4, TNFRSF14, GALNT15, VEGFC, PDE7A, DZANK1, THOC2, PANK1, PSMB9, CARNS1, CACNA1A, SORCS1, TRERF1, ANKRD13D, TUT4, CCDC82, BIRC2, CCDC8, SEC23A, CD24, TET1, PXYLP1, CPED1, SLC2A10, CNTRL, KLHDC8A, HP, PTN, GANC, DQX1, B3GALNT1, NFKB1, ABCB11, LST1, TRIL, APLN, SETBP1, DST, MPP7, KIF2C, DPYSL3, ANKRD1, TNFSF13, DACT1, CREB3L2, CCL20, AJM1, TNIP1, PIF1, FAM161A, PRELID2, ADGRA2, CAST, NEK8, BBS1, DSTN, MCC, EID1, GDPD5, PRR11, FAM13C, SDC3, CSDC2, GBGT1, SPN, TBX6, SEMA6A, SPON2, GRIK5, PRR22, PBX1, GJA5, CPE, NFIX, ARHGAP42, ARID4A, KMT5B, IGSF9, GBP2, SRI, PPARGC1A, MTUS1, CSAD, NEIL3, FAM20A, ACADSB, SULT6B1, MFAP5, ZFP36L1, DGKA, DYRK1B, CENPA, MBD6, SOX5, LPL, TLN1, C4B, RCN1, TCF25, HSPG2, CAPN5, PSD4, EPB41L4A, S1PR1, KAZALD1, ABCA4, PSMB8, GALNT18, CEP192, CNN3, PCDHGA9, FKBP7, CROCC2, YPEL1, SFRP2, KAT6B, OGN, RBFOX2, MAP1B, HSD17B11, TBC1D8B, WDR31, WNT5A, ARMCX3, METTL14, CCPG1, HID1, HTRA3, KRT13, RNF213, CYP11B1, PBRM1, VCAN, ARMCX2, FOXM1, GP1BB, NFIA, APBB1, XPA, PPP1R1B, CACNA2D1, ESCO2, MAPK8IP1, PCDHGA3, RASGRP3, GREM1, NAPSA, HOXA3, TM7SF3, NAGK, KLK14, IDH2, CHD9, PDK2, STXBP3, WT1, WDR41, ISM1, CACNB2, ZMAT1, NIPSNAP2, CEP135, ZFPM2, TGFB3, COL11A1, PTPDC1, OSBPL1A, UBE2L6, TNC, SPACA6, NSDHL, STX11, SKA2, PAPSS2, CRELD1, CTNND1, BRCA2, RBM4B, AMT, DPEP1, CARD6, LDHD, SH3D19, LAMB2, HOXD8, DRP2, REV3L, ECT2, CBX3, ARHGAP18, GNG11, MAPK3, TDRKH, CELF2, MECOM, SEPTIN6, PIGB, MT-ND2, PDE4B, TLE2, PLEKHS1, PDGFB, IFT122, ADGRG6, CRYZ, GPRIN3, RYK, BCOR, FMOD, ZEB1, YPEL4, DBT, PARP11, NDUFV3, FUNDC2, STAP2, COL4A6, ATP2B4, CCNI, DACT3, FST, GPHA2, AP3M2, SYNM, XKRX, KCNIP3, GFRA1, TNR, SERTAD4, MVK, SAA1, CSGALNACT1, GAS1, GNG7, SUGCT, LSS, SYNPO2, TBL1XR1, VGLL4, RIN3, FZD4, BNIP3, RP2, C8G, RNASEL, PTMS, ANXA8, GDPD2, PLAAT3, HELZ, LRP2BP, IQANK1, ZBTB46, GRK5, ADAMTS1, TTC8, MYL9, VSIR, ARL6IP5, COQ2, GRB14, LOX, C3, DCLK1, CETN3, NCAPD2, NR2F6, CAMK1D, GPX1, N4BP1, MOSPD2, ADAMTS4, KDELR3, IDH1, OAS2, PLXNB1, DLX1, TG, HOXC13, TNS1, CASP7, KCTD15, MAB21L3, DDX60, CD47, PNISR, KIFAP3, ZBTB37, PCDHB9, COL1A2, DYNC2LI1, CCL11, BICRA, KIRREL3, PDLIM5, NBEAL1, COL18A1, MMAB, TSPAN2, PKD2, PHYHD1, DTX3L, ASAH1, FKBP14, PROB1, GLT8D1, CRYL1, CLU, ITGB3, P4HA3, DYNLT3, CSRP1, CSRP2, DENND2A, RBL2, FDPS, CXCL16, DPT, SH3BGRL, MYL6, IDI1, LGR4, PXMP4, PCDHB4, SYNGAP1, ACRBP, SP100, PNRC2
